Gene lists read by software from the paper's tables and supplementary files (Rummagene). Names were converted to human gene symbols, whatever the organism studied; row order is not kept.

Genes (5): GALNT7 GALNTL6 TMC6 SPMIP7 COL24A1
Column: NIHMS1948187-supplement-2.xlsx-Inhib_1-Ensembl_model_annotation
Caption: (Figures 1B and 1C, details in Figures S1B and S1C; full marker lists in **Table S1**)

Genes (5): CDH23 TMC6 NPR3 COL24A1 MAF
Column: NIHMS1948187-supplement-2.xlsx-Inhib_2-Ensembl_model_annotation
Caption: (Figures 1B and 1C, details in Figures S1B and S1C; full marker lists in **Table S1**)

Genes (5): PDGFRA AKNAD1 DNAH5 TMC6 VCAN
Column: NIHMS1948187-supplement-2.xlsx-Inhib_3-Ensembl_model_annotation
Caption: (Figures 1B and 1C, details in Figures S1B and S1C; full marker lists in **Table S1**)

Paper: PMC10752865
